Paper: PMC5828426
Source: Rummagene, which extracts columns of genes from supplementary tables. Genes are given as human symbols even where the study used another organism, and not in the table's order.

Column: 12979_2018_Article_114.nxml--Unnamed_0
Caption: Results are shown in Table **3**  Expression of inflammatory-reparative genes in patients undergoing thermal water nasal inhalationGenesAGERCXCR2CXCR4FLT1FUT7HIF1AHMGB1ICAM1NFKB1P2RX7PTX3RELASELPSOCS1SOD2TLR2TLR3TLR4VEGFA
Genes (19): HIF1A, VEGFA, SOD2, NFKB1, P2RX7, TLR3, RELA, ICAM1, AGER, FUT7, FLT1, HMGB1, PTX3, SOCS1, CXCR4, SELP, TLR4, TLR2, CXCR2
